Source: Rummagene, which extracts columns of genes from supplementary tables. Genes are given as human symbols even where the study used another organism, and not in the table's order.

Genes (64): LAP3 OTOF PGAP1 DTX3L IFI44 ISG20 IFIH1 SIGLEC1 CASP8 MX2 OASL RGL1 ISG15 PML IFIT3 MX1 IRF7 IFI44L STAT2 FADD LAMP3 LY6E CMPK2 HPRT1 IKBKG LGALS3BP POLR2A OAS1 BRCA2 GAPDH RPL19 HERC5 STAT1 RIGI PARP12 IFIT1 EPSTI1 PARP9 ANKRD22 CXCL10 IKBKE IFI35 PNPT1 B2M OAS3 DHX58 OAS2 XAF1 SAMD9L NEXN TBP IFIT5 ETV7 IFIT2 SPATS2L EIF2AK2 DDX60 TRAF6 HERC6 RSAD2 USP18 OAZ1 CXCL11 EEF1G
Column: 13075_2018_1649_MOESM1_ESM.xlsx-Sheet1-Supplemental_Table_1_Nanostring_custom_CodeSets_and_target_sequences
Caption: by projection of the expression of the 56 IRGs onto the first principal component (PC**1**)  Table S1. Custom NanoString probe sequences used to measure expression of the 56 IFN-regulated genes defining the transcriptional IFN signature in this study and eight housekeeping genes used to normalise expression levels between donors. (XLSX 13 kb)

Paper: PMC6062988
